Paper: PMC4338333
Gene lists read by software from the paper's tables and supplementary files (Rummagene). Names were converted to human gene symbols, whatever the organism studied; row order is not kept.

Column: supp_048843.114_TableS1.xls-TableS1_csv-Unnamed_9
Caption: Supplemental Material
Genes (204): ACADM, ADGRB2, AGBL5, ALG8, AP2S1, ARHGEF39, ARHGEF9, ARMC8, ASAP2, ASNS, ATAT1, ATG7, BBX, BCAP29, BLTP1, BNIPL, BOD1L1, BPTF, C5orf34, C6orf141, CACNA1H, CAPN10, CBR4, CCDC191, CCNL1, CCP110, CD47, COPZ2, CPNE7, CTBP2, DAZAP2, DCAF10, DCAF6, DCLRE1C, DEPDC1, DGUOK, DMTF1, DST, DTNBP1, EMSY, EP400, EPS15L1, ERC1, EXO1, FAAP20, FANCL, FBXO44, FIS1, FIZ1, FKTN, FNBP1, GALNS, GEMIN8, GIT2, GOLT1B, GRB10, HDAC7, HEXD, HSF1, HYCC2, IFTAP, IL17RE, IQCH, ITPRID2, KMT2E, KTN1, LCLAT1, LGMN, LHX2, LMCD1, LRRC42, LRRCC1, MAPK8, MBD1, MBNL2, MCOLN3, MDM4, METTL6, MGST2, MID1, MPHOSPH9, MTRFR, MYBL1, MZF1, N4BP2L2, NAA16, NCOR1, NDST1, NDUFAF6, NDUFV3, NEK11, NELFA, NMRK1, NPHP4, NRM, NSDHL, NSMCE2, OCEL1, PAOX, PAPOLA, PARD3, PCM1, PFKM, PHF20, PHKA2, PIDD1, PIP5K1A, PLA2G12A, PLCB4, PNPO, POFUT2, POLG2, POLR1D, POMGNT1, PPCDC, PPP2R2A, PRELID3B, PRR3, PSMG1, PTGER3, PTK2, PUS1, PUS7L, PXN, QTRT2, RAP2C, RAPGEF1, RBBP4, RBBP6, RBCK1, RBM10, RDH11, RNF121, RO60, RPE, RUVBL2, SAC3D1, SANBR, SAP130, SETD4, SEZ6L2, SH2D4A, SIN3B, SLC16A6, SLC29A1, SLC35A3, SLC37A1, SLC66A3, SMNDC1, SPATA20, SPIN1, SRRM1, SSH2, SSH3, STK40, SUCO, SUV39H2, TASOR2, TBCEL, TCERG1, TCOF1, TCTN1, TESMIN, THAP3, TJAP1, TM2D1, TMEM150A, TMEM234, TMEM263, TMEM44, TMUB2, TOP3B, TOP6BL, TP53I11, TPRA1, TPRKB, TRMT13, TRMT2B, TTLL11, TUSC3, TUT7, UBTF, UHRF2, USP15, WASF1, WASHC5, XKR8, ZC3H13, ZC3H4, ZDHHC21, ZDHHC4, ZFTA, ZMIZ1, ZMIZ2, ZNF263, ZNF273, ZNF570, ZNF619, ZNF692, ZNF707, ZNF772, ZNF782, ZNF786, ZNF875
